Gene lists read by software from the paper's tables and supplementary files (Rummagene). Names were converted to human gene symbols, whatever the organism studied; row order is not kept.

Genes (372): A1BG, A2M, ABCB1, ABCB11, ABCB5, ABCC1, ABCC2, ABCC4, ABCG2, ACE, ACE2, ACP5, ADK, ADRB2, AGT, AGTR1, AHSG, AKR1C1, AKR1C2, AKR1C3, AKR1C4, AKR1D1, ALB, ALDOA, ALKBH2, ALKBH3, ANXA1, AOX1, APCS, APLP1, APLP2, APOA1, APOA2, APOA4, APOBR, APOC1, APOC3, APOE, APOL1, APP, ASPA, ATF5, BBOX1, BCL2, BCL2L11, BDKRB1, BDKRB2, BGLAP, BMP7, BRCC3, C1QB, C1QC, C1S, C3, C4BPA, C4BPB, C5, C8A, C8B, C8G, CA1, CAMK1D, CARD16, CASP1, CCS, CD58, CD69, CES1, CFB, CFH, CFI, CHUK, CLU, CMPK1, CP, CPN1, CPN2, CRHR1, CRISPLD2, CTLA4, CTNNB1, CTSA, CXCL12, CYB5R3, CYBA, CYP11B1, CYP11B2, CYP17A1, CYP1A1, CYP1A2, CYP1B1, CYP24A1, CYP27B1, CYP2A6, CYP2B6, CYP2C19, CYP2C8, CYP2C9, CYP2D6, CYP2E1, CYP2R1, CYP3A4, CYP3A43, CYP3A5, CYP3A7, CYP4A11, DAND5, DBH, DCD, DNAAF9, DOK5, DROSHA, DSP, EDNRA, EEF1A1, EGFR, EGLN1, EGLN2, EGLN3, ENO1, EPHX1, ESR1, F10, F12, F13B, F2, FCER2, FCGR1A, FCGR2A, FCGR2B, FCGR3A, FCGR3B, FCN3, FGA, FGF1, FGF19, FGF2, FGF4, FGFR1, FGFR2, FGFR4, FHIT, FMO1, FMO3, FN1, FTO, G6PD, GABRB3, GALNT18, GAPDHS, GAPVD1, GATA3, GC, GLCCI1, GLRA1, GLRA3, GLUL, GRIN1, GRIN2A, GRIN2B, GRIN2D, GRIN3A, GSN, GSS, GSTA1, GSTA2, GSTM1, HBA1, HBB, HDAC1, HDAC4, HDAC8, HGF, HINT1, HLA-A, HLA-B, HLA-C, HLA-DQA1, HLA-DRB1, HMGB1, HPR, HPSE, HRNR, HSD11B1, HSD11B2, IFIT1, IFNAR1, IFNAR2, IFNL3, IGFALS, IKBKB, IL18, IL1R1, IL21R, IL3, IL6, IL6R, IMPDH1, IMPDH2, INS, IRF6, ITIH1, ITIH2, ITIH3, ITIH4, ITPA, JAK1, JAK2, JAK3, JCHAIN, JUP, KCNH2, KDM5D, KDR, KIRREL2, KLKB1, KNG1, KRT1, KRT10, KRT14, KRT16, KRT2, KRT5, KRT6A, KRT9, LDLR, LRP5, LTA4H, MDM2, MGMT, MICB, MMP2, MMP9, MPG, MPO, MT1A, MT2A, MT3, MTHFR, MTR, NCF4, NEU1, NEU2, NFATC1, NME1, NOS2, NOS3, NPHS1, NR0B1, NR1I2, NR3C1, NR3C2, NT5C2, OAS1, OASL, OGFOD1, OGFOD2, ORM1, ORM2, P3H1, P3H2, P4HA1, P4HB, P4HTM, PADI4, PAM, PARP1, PCGF3, PDCD6, PDIA3, PF4, PGLYRP2, PHYH, PLOD1, PLOD2, PLOD3, PNPT1, PON1, PRDX1, PSPH, PTH, PTH1R, PTK2B, PYGL, PZP, RORA, S100A2, S100A7, S100A8, S100A9, SCARB1, SELP, SEMG1, SERPINA1, SERPINA3, SERPINA4, SERPINA6, SERPINA7, SERPINC1, SERPIND1, SERPINE1, SHBG, SIVA1, SLC10A1, SLC15A1, SLC15A2, SLC19A1, SLC22A1, SLC22A11, SLC22A12, SLC22A2, SLC22A4, SLC22A6, SLC22A7, SLC22A8, SLC23A1, SLC23A2, SLC28A2, SLC28A3, SLC29A1, SLC2A1, SLC2A3, SLC2A4, SLC2A9, SLC47A1, SLC47A2, SLC6A4, SLC7A11, SLCO1A2, SLCO1B1, SLCO1B3, SLCO2B1, SLCO4C1, SOCS3, SOD1, STK39, TF, TLR7, TLR9, TMLHE, TNF, TOLLIP, TOMM40, TOP2A, TP53, TP73, TPI1, TPMT, TTR, TUBB, TUFM, TYMS, UGT1A1, UGT1A10, UGT1A3, UGT1A4, UGT1A6, UGT1A7, UGT1A8, UGT1A9, UGT2B15, UGT2B17, UGT2B4, UGT2B7, UTRN, VDR, VEGFA, VTN, XDH, ZNF432, ZNF697, ZSCAN25
Column: 13167_2021_247_MOESM7_ESM.xlsx-Sheet1-Unnamed_1
Caption: could carry at least 1 homozygous potentially deleterious allele in 1% of patients (Table **S5**)  (XLSX 63 kb)

Paper: PMC8283099
